Source: Rummagene, which extracts columns of genes from supplementary tables. Genes are given as human symbols even where the study used another organism, and not in the table's order.

Genes (20): CACNA1S, C1orf232, RBMXL3, NCKAP5, DSPP, ADCY1, MACF1, COL12A1, UBR4, LONP2, TNRC18, LORICRIN, MAP3K1, NAALADL2, BCAR3, CNTNAP2, AIG1, TLN2, ZNF431, FAM110D
Column: fgene-13-918379.nxml--Id
Caption: biological functions to exclude the interference of introns and intergenic regions. As shown in **Table 1**  Significant exon region genes of eccDNAsMACF1LORICRINCNTNAP2ZNF431UBR4TLN2FAM110DC1orf232MAP3K1ADCY1NCKAP5-CACNA1SCOL12A1BCAR3AIG1DSPPRBMXL3NAALADL2TNRC18LONP2

Paper: PMC9561878
